Paper: PMC4490506
Gene lists read by software from the paper's tables and supplementary files (Rummagene). Names were converted to human gene symbols, whatever the organism studied; row order is not kept.

Column: ijms-16-13507.pdf-1-Unnamed_0
Genes (7): ATP5PF, F2, F3, F5, F7, F8, F9
